Gene lists read by software from the paper's tables and supplementary files (Rummagene). Names were converted to human gene symbols, whatever the organism studied; row order is not kept.

Genes (7): CXCL8 DCSTAMP HPRT1 IL6 TLR2 TNF TNFRSF11B
Column: v1.xml-TABLE_1-Ensembl_gene_ID

Paper: PMC13745971
